Paper: PMC5706018
Source: Rummagene, which extracts columns of genes from supplementary tables. Genes are given as human symbols even where the study used another organism, and not in the table's order.

Column: jcav08p4141.nxml--Target_genes
Caption: MiRNAs are sncRNAs with lengths of approximately **2**  Post-transcriptional regulation by miRNAs in the expression of genes related to biological behaviors of gastric cancerBCL2L11hTERTRELA, FOS,IKKεP-Rex2aRASSF6IL-6LGMNEZH2catenin-δSLC34A2VEGF-A
Genes (6): BCL2L11 EZH2 IL6 LGMN RASSF6 SLC34A2
